Paper: PMC5765967
Source: Rummagene, which extracts columns of genes from supplementary tables. Genes are given as human symbols even where the study used another organism, and not in the table's order.

Column: NIHMS74204-supplement-Supplementary_Material.docx-0-Nearest_Gene
Caption: criteria and ethical approvals in SKOT I, SKOT II, and PANIC are provided in **Supplementary Material 1**
Genes (15): ADAM23 ADCY3 ELP3 FAIM2 FTO GNPDA2 GPR61 LMX1B MC4R OLFM4 RAB27B SEC16B TFAP2B TMEM18 TNNI3K
